Paper: PMC5041940
Gene lists read by software from the paper's tables and supplementary files (Rummagene). Names were converted to human gene symbols, whatever the organism studied; row order is not kept.

Column: oncotarget-07-25742.nxml--Unnamed_2
Caption: involved in CRC hepatic metastasis, membrane proteins from four CRC cell lines, SW480, SW620, L**1**  proteins overexpressed in hepatic metastasis CRC cell lines L1 and L2Gene NameEFNB2PROM1PLIN2GGT1SCELGPCR5AMMP14MFI2
Genes (8): PLIN2, PROM1, SCEL, EFNB2, GGT1, GPRC5A, MMP14, MELTF
